Paper: PMC3867574
Source: Rummagene, which extracts columns of genes from supplementary tables. Genes are given as human symbols even where the study used another organism, and not in the table's order.

Column: v1.xml-Table_1-Gene
Genes (11): AKT1, ALK, BRAF, CTNNB1, IDH1, NTRK1, PIK3CA, PPARG, PTEN, RET, TP53
